Source: Rummagene, which extracts columns of genes from supplementary tables. Genes are given as human symbols even where the study used another organism, and not in the table's order.

Genes (6): GATA3, IL18, IL6, MMP3, TBX21, TNF
Column: cells-09-00011.nxml--Synovium
Caption: we thus measured the mRNA expressions in the synovium by conducting a real-time PCR (**Table 4**)  Effect of IL-18Rα on gene expression in CIA-induced arthritisWT vs. IL-18Rα KOCytokines:IL-6IL-18IFN-γTNFMMP-3Th-cell subset transcription factors:GATA3T-bet

Paper: PMC7017073
